Source: Rummagene, which extracts columns of genes from supplementary tables. Genes are given as human symbols even where the study used another organism, and not in the table's order.

Genes (149): ACER3, ADAP1, ADGRG5, AFF3, AFG1L, AGO2, ALCAM, ANKS1A, AOAH, AOPEP, ARFGAP3, ARHGAP22, ASAP1, ASCC3, ATAD2B, ATP10A, ATP8B4, BABAM2, BAZ1A, BAZ2B, BRAF, CALCRL, CAMK1D, CAMKMT, CASS4, CCDC6, CCDC88A, CCSER1, CDC42SE2, CDK14, CDK6, CDKAL1, CMIP, CNTNAP2, CSNK1G1, CUX1, DAPK1, DENND1A, DENND1B, DISC1, DLG1, DOCK5, DST, ENTPD1, ERC1, ETV6, EXT1, FAF1, FAM193A, FARP2, FBXL17, FNIP2, GABRG3, GAS7, GATAD2A, GMDS, GNA13, GNAQ, GRK3, HDAC9, HMOX2, HTR7, HTT, INPP5D, INPP5F, KCNK13, LDLRAD4, LMNA, LONRF3, LPP, LRMDA, MAML3, MAP3K5, MAST2, MBD5, MICAL2, MINK1, MRTFA, MYO1E, NAV1, NCKAP5, NF1, NLRP1, NUFIP1, OSBPL8, OXSR1, P2RY8, PAN3, PARM1, PHACTR1, PHLPP1, PID1, PIK3R5, PLCB2, PPM1E, PPM1L, PPP1CB, PPP1R16B, PRKCA, RAB11FIP1, RALA, RAPGEF1, RASSF3, RBM47, RBPJ, RCOR1, RELB, RFTN1, RHOH, RIN3, RPS6KC1, RPTOR, SCARB1, SENP5, SIPA1L3, SLC24A4, SLC39A11, SLC8A1, SLC9A7, SLC9A9, SNX9, SPECC1, SPNS3, ST7, STAG1, TANGO6, TBC1D12, TBC1D8, TBC1D9, TET2, THADA, TMEM87A, TRIO, TSPAN33, UST, UVRAG, WDFY4, WDR47, WWOX, XYLT1, ZBED1, ZBTB46, ZDHHC14, ZDHHC20, ZHX2, ZNF407, ZNF609, ZNFX1, ZZEF1
Column: mmc2.xlsx-Cluster_0-Gene

Genes (35): ACAP3, ACSL1, ADGRE2, ATP13A3, CD14, CD163, CSF3R, DMXL2, DOCK4, DPYD, DUSP6, EVI5, FCAR, FCHO2, FN1, FNDC3B, FOXO3, GSAP, HBEGF, HK3, IDO1, IGF2R, LRP1, MEGF9, MTSS1, MYO1F, PLCB1, SERPINA1, SLC11A1, SLC2A6, SLC43A2, SOD2, VCAN, VSIR, ZEB2
Column: mmc2.xlsx-Cluster_1-Gene

Genes (285): ACTN1, ADRB1, AGPAT1, AHCY, AIFM1, AIMP1, ALOX5AP, AMMECR1L, ANAPC11, APEX1, APOBEC3D, ARF5, ARF6, ARHGAP5, ARHGDIB, ATF3, ATIC, ATP5F1C, ATP6AP2, BATF3, BAX, BCL2A1, BHLHE40, BICD2, BTF3, C1QBP, CAMP, CAP1, CAPS2, CARS1, CCDC7, CCL3, CCL4L1, CD1C, CD59, CD86, CDC42SE1, CDK2AP1, CDKN1A, CEBPZOS, CIAO2B, CLEC2B, CLEC4A, CLEC6A, COMMD4, COMMD6, COPZ1, COX5A, COX5B, COX6C, COX8A, COXFA4, CPVL, CSRP1, CST7, CSTA, CXCL16, CYCS, CYP2S1, DAPP1, DCTN3, DDIT4, DDT, DECR2, DEGS1, DHRS9, DLD, DNASE1L3, DPYSL2, E2F4, EEF1A1, EEF1B2, EEF1G, EFHD2, EGFL8, EIF3F, EIF3M, EMC6, ERAL1, ERAP2, ESD, ETV3, FAM220A, FARSB, FBL, FCER1A, FGL2, FKBP3, FLT3, GAR1, GARS1, GBA1, GLIPR1L2, GLRX5, GM2A, GNAL, GNG5, GPR183, GPR35, GPR65, GPX1, GSN, HACD4, HHEX, HINT1, HNRNPH2, HSPA8, ID2, IFI30, IFNGR1, IKBIP, IL13RA1, IL1B, IL1R2, IL1RN, IMPDH2, KLF10, KRTCAP2, LAMTOR2, LAP3, LDHA, LDHB, LGALS3, LMO4, LSM2, LSM5, LY86, LYZ, MAFF, MAP7D3, MDH2, MEA1, MESD, MGAT2, MMADHC, MMP25, MRPL11, MRPL34, MRPL42, MRPL45, MRPS14, MS4A6A, MX2, NAAA, NABP1, NAGA, NCOA7, NDUFA5, NDUFAF4, NDUFB2, NDUFC2, NET1, NFKBIA, NIT2, NME2, NMU, NR4A3, NT5M, NUDT8, OSTC, PADI2, PAK1, PCBP1, PDCD2, PEA15, PFDN4, PGAM5, PGLS, PHLDA1, PIGP, PILRA, PIM3, PKIB, PLA2G7, PLBD1, PMAIP1, POLR2G, PPA1, PPIL1, PPP1CA, PPT1, PRCP, PRKRA, PSENEN, PSMA2, PSMA7, PSMB1, PSMB4, PSMC4, PSMC5, PSMD6, PSME2, PTGER4, PTGS2, PTP4A2, PXDC1, PYCARD, QDPR, RAB11A, RAB32, RANBP1, RB1, RBM8A, RGS1, RGS10, RGS2, RNASE6, RNF2, RNF7, RPL10A, RPL12, RPL15, RPL18, RPL22L1, RPL24, RPL26, RPL3, RPL32, RPL37, RPL4, RPL7, RPL7A, RPLP1, RPS12, RPS2, RRAGA, RTRAF, RWDD1, S100A10, SCARB1, SELENOH, SEM1, SERPINB1, SERPINB9, SGK1, SIGLEC5, SLAMF7, SLC25A43, SLC31A1, SLC31A2, SLC43A3, SLC46A3, SLIRP, SNRPB2, SNRPD2, SNRPE, SNX3, SPINT2, SPMIP1, SRI, SRM, SSR2, STARD7, STMP1, TES, TFDP1, TM6SF1, TMEM107, TMEM14B, TMEM167B, TMEM50B, TMEM63C, TMEM9B, TNFAIP3, TOMM22, TOMM70, TOR3A, TPI1, TRAPPC3, TSPO, TXNIP, UBE2A, UFM1, UQCRQ, VAMP7, VAMP8, VDAC1, VMO1, YBX3, YIF1B, ZNF22, ZNF366, ZNF385A, ZNF483, ZPR1
Column: mmc2.xlsx-Cluster_3-Gene

Genes (326): ADA2, ADAM19, ADGRG5, ADNP, AHDC1, ANKRD10, AP1S2, APEX1, APOBEC3D, ARF6, ARHGAP24, ARHGAP27, ARHGEF3, ATL2, ATP13A2, ATP2A3, ATP2B4, ATP5MC3, ATP5PB, ATP6V1G1, AZIN1, BCL11A, BLK, BLNK, BTBD3, CABYR, CARHSP1, CBFA2T3, CCDC186, CCDC50, CD164, CD38, CD4, CD55, CDC14A, CDC42SE1, CDK2AP2, CDKN2D, CEP20, CETN2, CKS2, CLNK, CNPY3, CNTROB, COBLL1, COMMD6, COMT, COPB1, COPZ1, COX6C, CR1, CRIP1, CRYL1, CSF2RB, CUX2, CXCR4, CXXC5, CYB561A3, CYB5A, CYB5R3, CYC1, CYFIP2, CYP27A1, CYTH4, DDIT4, DDOST, DDX17, DDX18, DERL3, DGKZ, DIABLO, DIPK2A, DNAJC7, DRAP1, ECHDC1, EEF2K, EGLN3, EIF2B3, ENO2, EPHB1, ERCC6L2, ERN1, ERP29, ERP44, ESYT1, ETV3, FCRLA, FMNL2, FMNL3, FOXRED1, GAB1, GAS6, GHITM, GPR171, GPR183, GPX1, GTF2E2, GTF3A, GTPBP8, GZMB, H1-10, H1-2, H2AC6, H2BC12, H2BC18, H4C15, HBS1L, HCST, HDAC9, HDGF, HERPUD1, HHEX, HIP1, HS3ST1, HSH2D, HYOU1, IDH3A, IFNAR1, IGFBP7, IGSF8, IL18R1, IL7R, IQGAP2, IRF2BP2, IRF7, IRF8, ITM2C, ITPR2, JCHAIN, JTB, KCNE3, KCTD5, KIF20B, KIF5B, KLRF2, KRTCAP2, L3MBTL3, LAIR1, LENG1, LILRA3, LIMD1, LITAF, LMAN2, LPGAT1, LY6D, MAD2L2, MANF, MAP2K6, MAPKAPK2, MCOLN1, MEF2C, MFSD11, MGAT1, MGAT4A, MGST2, MIF, MILR1, MPEG1, MSRB3, MTIF3, MTMR9, MYL12A, MYO6, NAGK, NAXE, NCF1, NDUFB8, NEK6, NGFR, NGLY1, NIBAN3, NME2, NRP2, NSA2, NUCB2, OFD1, OPN3, OSTC, PACSIN1, PAIP1, PANX1, PCDHGB5, PDIA4, PDIA6, PDRG1, PECR, PFKFB2, PHB1, PLAC8, PLAUR, PLD4, PLIN3, PLP2, PMEPA1, PNRC2, PPIB, PPM1J, PPP1R10, PPP1R14A, PROS1, PRXL2A, PSMA3, PSMA5, PSMB8, PSMB9, PSMD14, PTCRA, PTEN, PTPRS, RAB15, RAB8A, RASSF2, RB1, RBBP4, RBIS, RBM17, RDH11, REEP5, RETREG3, RGS7, RHOF, RNASEH2B, RNF122, RNF126, RNF5, ROBO2, ROGDI, RPL7A, RPN1, RPN2, RPS6KA4, RRBP1, RREB1, RTRAF, RUBCNL, RUFY3, RUNX2, S100A6, SCN9A, SCT, SDF4, SDHA, SDHB, SEC11C, SEC61B, SEC61G, SECISBP2, SEL1L3, SELL, SELPLG, SEM1, SEMA7A, SENP6, SETBP1, SFMBT2, SGF29, SGTA, SIGLEC1, SIGLEC6, SLAMF7, SLC15A4, SLC1A4, SLC20A1, SLC35B1, SLC35E2B, SLC38A5, SLC41A2, SLC44A2, SLC7A5, SLC7A6, SNX18, SOCS3, SORL1, SOX4, SPCS1, SPCS3, SRSF2, SRSF7, SSR4, ST6GALNAC4, STAT2, STK24, SUB1, SULF2, SUPT4H1, SUSD1, TAGLN2, TAMALIN, TBC1D8, TCF4, TENT5C, TEX2, TFRC, TGFBR2, TGFBR3, THBD, TIA1, TIGIT, TLR7, TMCO1, TMEM109, TMEM268, TMX3, TNFSF13, TNNI2, TP53I13, TPM4, TRAF4, TRAM1, TSPAN31, TTC39C, UBE2J1, UBE2Q1, UBE2V1, UGCG, UNC119, UNC93B1, USP33, VAMP8, VAV2, VDAC3, WDR41, ZDHHC17, ZEB1, ZNF385C, ZNF706
Column: mmc2.xlsx-Cluster_4-Gene

Genes (140): ACAD10, AIF1, ANAPC13, ANXA5, APOE, APOL2, ASAH1, ASPH, ATP1B1, AXL, BCAM, BLVRA, BRI3, BST2, C1QB, C1QC, CASP1, CASP12, CASP4, CAT, CBR1, CD163, CD209, CD4, CD5L, CD63, CD68, CD93, CFD, CFP, CKB, CLEC4A, CLIC2, CNDP1, CREG1, CSF1R, CTNND1, CTSB, CTSC, CTSD, CTSL, CXCL12, CXCL16, CYBB, DAB2, DNASE1L3, DSE, EPB41L2, EPB41L3, FABP4, FABP5, FCER1G, FGL2, FOLR2, FTL, FUCA1, GABARAP, GATM, GIMAP4, GIMAP6, GLRX, GLUL, GNPDA1, GPNMB, GPR34, GPX4, HEBP1, HEXB, HMOX1, IDH1, IFI27, IFI6, IFT74, IGF1, IGSF6, IL18, ITGB5, ITM2B, ITSN1, LAMP1, LAMP2, LGMN, LIPA, MAF, MCOLN1, MDH1, MFSD1, MGLL, MPEG1, MPP1, MRC1, MS4A6A, MSR1, MT1E, NCOA4, NDFIP1, NDST1, NINJ1, NPC2, NR1H3, NRP1, OAS2, OST4, PECAM1, PHACTR2, PLD3, PRCP, PRDX1, PSAP, PTGER3, RGL1, RGS18, RNASET2, SAT1, SCARB2, SCN1B, SDC2, SDC3, SEPTIN2, SFRP4, SIGLEC1, SLAMF9, SLC40A1, SLC48A1, SLC7A8, SLCO2B1, STAT1, TGFBI, TIPE2, TMBIM1, TMBIM6, TNFRSF21, TPP1, TTYH3, UCP2, VCAM1, VSIG4, WWP1, YWHAB, YWHAH
Column: mmc2.xlsx-Cluster_5-Gene

Genes (560): ABHD17B, ABI3, ACAD10, ACTR3, ADA, ADIPOR1, ADPGK, ADRB2, AHCYL1, AIF1, AIM2, AKIRIN2, ALDH1A1, ALDH9A1, ALDOA, ANG, ANXA1, ANXA11, ANXA2, ANXA4, ANXA5, APLP2, APOBR, ARF1, ARHGEF10L, ARL2BP, ARL5A, ARPC3, ARRDC3, ASAH1, ATF3, ATF4, ATF6B, ATG3, ATP5PB, ATP5PD, ATP5PF, ATP6AP1, ATP6AP2, ATP6V1D, ATP6V1E1, BAG3, BCAP31, BCCIP, BCL2A1, BICD2, BRI3, BRK1, BTG1, BTG2, BUD31, BZW2, C3AR1, C5AR1, CACYBP, CAP1, CAPN2, CAPRIN1, CARD19, CASP1, CASP12, CASP3, CASP4, CAST, CAT, CBX6, CCDC69, CCPG1, CCT6A, CD151, CD180, CD300C, CD47, CD48, CD52, CD68, CD9, CD93, CDC40, CDC42SE1, CDC50A, CDIPT, CDKN1A, CDKN1B, CDKN1C, CDKN2D, CDV3, CEBPG, CFAP20, CFAP36, CFD, CHMP2A, CHMP2B, CHST15, CIB1, CITED2, CIZ1, CLEC7A, CLIC1, CLPTM1L, CMTM3, CMTM6, CNBP, CNDP1, CNIH1, COX17, COX5A, COX5B, COX7A2, CPD, CPNE2, CSF1R, CSTA, CSTB, CTBP2, CTBS, CTR9, CTSA, CTSB, CTSD, CTSH, CTSS, CTSZ, CX3CR1, CXCL16, CYBB, DDOST, DDX23, DEDD2, DERL1, DHRS7, DIAPH1, DNAJB1, DNAJC21, DNAJC25, DNASE1L1, DNASE2, DNPEP, DPH3, DRAM1, DSTN, DUSP1, DUSP5, DUSP6, DYNC1LI1, DYNLL2, EAF1, EEF1A1, EEF2, EFHD2, EFR3A, EHD1, EIF1AX, EIF3H, EIF4E3, EIF4EBP2, ELOC, EMB, EMP3, ERO1A, ERP29, ETS2, EVI2B, FAM110A, FAM53B, FAXDC2, FCER1G, FCGR2B, FGD4, FGL2, FGR, FKBP4, FLII, FLVCR2, FOXN2, FXR1, GABARAP, GABARAPL2, GBP3, GBP7, GIMAP4, GLA, GLIPR2, GLUL, GMFG, GNB4, GNPAT, GNS, GOLGA5, GOLGA7, GPCPD1, GRAMD1A, GRK6, GSTK1, GUCY1B1, GYG1, H2AZ1, HAX1, HBEGF, HCFC1, HCK, HDAC1, HDGF, HEBP2, HES1, HEXB, HIC1, HK3, HMGCS1, HNRNPAB, HSD17B11, HSPA1B, HSPA4, HSPA5, HSPA8, HSPE1, HTATSF1, ICAM3, IDO1, IDS, IFI27L2, IFI30, IFIT2, IFNAR1, IGBP1, IGSF6, IKBIP, IL10RA, IL17RA, IL1B, ING2, INSIG1, IRAK3, IRF2, IRS2, ISG20, ITGA4, ITGAL, ITGAM, ITGAV, ITGAX, ITGB1, ITGB2, ITM2B, JADE2, JOSD1, JTB, KDELR1, KIDINS220, KLF11, KLF13, KLF3, KLF4, KYNU, LACTB, LAMP1, LAMTOR2, LAPTM4A, LDHA, LDLRAD3, LFNG, LGALS3, LGALS3BP, LILRA1, LIPN, LMO2, LNPEP, LPL, LRIF1, LRP1, LRP10, LRRC25, LRRC8B, LSM10, LST1, LTA4H, LYPLA1, LYZ, LZIC, MAP1LC3B, MAP4K2, MAPKAPK3, MAPRE2, MAT2B, MBD2, MCL1, MDM2, MED10, MED31, MESD, METRNL, MFNG, MFSD1, MGST3, MIDN, MIMS2, MITD1, MKRN1, MLX, MPDU1, MRFAP1, MRPL33, MRPL42, MRPL49, MS4A7, MSN, MSRB1, MT1E, MT2A, MTCH2, MTHFD2, MTPN, MTSS2, MYD88, MYL12A, NCK1, NDUFA5, NDUFB9, NDUFC2, NECAP2, NET1, NFAM1, NFE2L1, NFIL3, NGRN, NHERF1, NINJ1, NMI, NOCT, NOTCH2, NPC2, NPTN, NR4A1, NT5C3A, NUB1, NUCB1, NUDT21, NUDT4, NXPE3, OAZ1, OCIAD1, OGFRL1, ORMDL2, OSTM1, P2RY13, PAG1, PAK2, PALLD, PAPOLA, PAQR7, PCGF5, PCNA, PDAP1, PDCD5, PDIA3, PECAM1, PFN1, PGAP6, PGK1, PGRMC2, PHF11, PHF3, PHF5A, PIK3CG, PIK3R1, PILRA, PLAGL2, PLBD1, PLD4, PLK2, PNP, PNPLA2, POLR1D, POU2F2, PPDPF, PPP1CA, PPP1R11, PPP1R15A, PPP2R5A, PPT1, PRDX5, PRELID1, PRPF38A, PRR13, PSAP, PSMB1, PSMB2, PSMB3, PSMB9, PSMD2, PTAFR, PTP4A2, PTPN18, PTTG1IP, PYCARD, RAB10, RAB11A, RAB27A, RAB5B, RAD21, RALB, RALBP1, RAMP2, RASSF5, RBM22, RBM33, RBMS1, RESF1, RFK, RGS2, RHOB, RHOG, RIOK3, RNASE4, RNASE6, RNF149, RNF167, RPL36AL, RPN1, RTL8C, RTN3, RTN4, RXRA, S100A10, S100A4, S100A6, SAP18, SARS1, SAT1, SCAMP5, SCARB2, SCIMP, SDCBP, SDF4, SEC14L1, SELPLG, SEPHS2, SEPTIN2, SEPTIN9, SERINC1, SERINC3, SERP1, SERPINA1, SERPINB1, SERTAD1, SFT2D1, SGK1, SH3BGRL, SHKBP1, SHOC2, SIGLEC6, SIGLEC9, SLC11A1, SLC1A5, SLC25A11, SLC25A24, SLC25A43, SLC2A6, SLC31A1, SLC31A2, SLC36A4, SLC39A1, SLC43A3, SLC44A2, SLC6A6, SLC7A7, SMARCC2, SMC1A, SMN1, SMS, SNAP23, SNRPB2, SNW1, SNX10, SOD2, SORT1, SPN, SQOR, SRI, SRP9, SRSF5, ST3GAL6, STIP1, STK38, STX11, SUMO1, SUN2, TALDO1, TBC1D24, TBXAS1, TCF7L2, TCIRG1, TENT5A, TEX261, TFPI, TGOLN2, TIMP1, TKT, TLR1, TLR2, TLR4, TM9SF1, TMBIM4, TMBIM6, TMCO1, TMED7, TMED9, TMEM140, TMEM165, TMEM167A, TMEM179B, TMEM33, TMEM43, TMEM59, TMOD3, TMPO, TMX1, TNFRSF14, TNFRSF1B, TNFSF13, TNFSF13B, TNIP2, TOB1, TPD52L2, TPI1, TPP1, TPP2, TRAM1, TRIM8, TSC22D3, TSPAN14, TSPAN31, TSPO, TUBA4A, TUBB2B, TWF2, TXNIP, UBE2D2, UBE2L6, UBE2Q1, UHMK1, VAMP3, VDAC1, VEZF1, VMO1, VPS29, VPS37B, VSIR, WAS, WBP11, WBP2, YWHAB, ZBTB44, ZBTB7A, ZFAND5, ZMAT3, ZNF703, ZNF706, ZNHIT1, ZYX
Column: mmc2.xlsx-Cluster_6-Gene

Genes (94): ABLIM1, ARHGAP25, ARL5A, ATP2A3, BACH2, BANK1, BCAS2, BCLAF1, BICDL1, BLK, BUD31, CCNI, CCR7, CD19, CD22, CD3D, CD69, CD79B, CHD7, CHMP7, CPEB1, CR1, CR2, CXCR5, CYFIP2, DENND5B, EBF1, EEIG1, ERP44, ETS1, FCER2, FCMR, FCRL1, FCRLA, GIMAP6, GLUL, GRK5, HIP1R, HSD17B4, IKZF3, IRS2, ITPKB, IVNS1ABP, KRAS, KRIT1, LDB1, LTB, MAF, MAML2, MCUB, MICB, MRC1, MS4A1, MT1E, MTR, OPTN, PABPC4, PAX5, PGGHG, PHF1, PIGY, PLCG2, PLEKHG1, PLGRKT, PPP3CC, PPP4C, PXK, RAD21, RALGPS2, RPL22L1, RPS21, SAT2, SCML4, SLAMF6, SMC6, SNRPB, SNX2, SP100, SP140, STAP1, SUMO3, SUZ12, SYPL1, TENT5C, TERF2IP, TNIK, TOMM7, TSPAN3, TSPYL1, TUT4, UBE2I, VOPP1, YWHAH, ZBTB4
Column: mmc2.xlsx-Cluster_7-Gene

Genes (99): ACTR3, AFG2A, AGPAT3, ANKH, ANKRD28, AOAH, ARB2A, ATP11A, ATP1B3, ATP2B1, ATXN1, ATXN2, BBX, BCLAF1, BHLHE40, BIN3, BMP2K, CALCRL, CEP295, CHCHD2, CHSY1, CITED1, COP1, CREB5, DENND5A, DLG1, EIF4A3, ELL, FAM193A, GABRG3, GADD45B, GNA15, HDAC9, HIVEP1, HP1BP3, INPP5F, IST1, LRBA, LRCH3, LYST, MAFF, MAGI3, MALT1, MAPK8, MARCHF6, MBNL1, MCL1, MICAL2, MPHOSPH8, MT-ND3, NIBAN1, NLRP1, NLRP3, NSD1, P4HB, PARVB, PDE4B, PDXDC1, PHLPP1, PID1, PIKFYVE, PLAUR, PPM1E, PRKD3, PSAP, PTPN9, QKI, RAB31, RANBP2, RAP1A, RHOH, RILPL2, RUNX1, SEPTIN7, SF3B1, SLC41A2, SLC9A7, SMCHD1, SPDYA, SRGAP2, SRI, STK4, SUCO, SUSD6, SWAP70, TBC1D12, TIPARP, TPM3, TRIP12, TUBB6, UBE2D3, WDFY4, WDR45B, YPEL3, ZBED1, ZBTB20, ZEB1, ZNF326, ZNF451
Column: mmc3.xlsx-Feuil1-Gene

Genes (83): ABCC1, ADAP1, ADGRG5, ALCAM, ARHGAP10, ASL, ATP2B1, ATRN, BCL11A, CALCRL, CBLB, CNOT4, CNOT6L, CTSH, DCAF1, DDHD1, DNASE1L3, DUSP18, ELL, EMP3, EXT1, FHIT, FLT3, FOXN2, GABRG3, GK, GNA15, GRB2, HDAC9, HIVEP3, IFNGR2, IL2RG, JARID2, LAT2, LENG8, LRMDA, LYZ, MACO1, MAGI3, MALT1, MAPRE2, MPHOSPH8, MT-ND3, MT-ND5, MYOF, NAMPT, NIPA2, NXPE3, P4HB, PECR, PELI1, PLEKHM2, POR, PPP4R1, PTPN9, RANBP9, RASGEF1B, RBM25, RHOH, RILPL2, RMND5A, RPL6, RTN4, SAMD4B, SAMSN1, SELENOI, SERPINB9, SFMBT2, SGMS1, SIL1, SINHCAF, SLC41A2, SLC9A7, STX11, TBC1D4, TENT5C, TIPARP, TUBA1B, WDR26, ZC3H12C, ZMYM5, ZNF267, ZNF451
Column: mmc4.xlsx-Feuil1-Gene

Genes (91): AARS1, ABR, ACAP3, AKT3, ALDOA, ALOX5AP, ANXA2, APLP2, ARID5B, ASXL1, ATP8B4, BAG3, BAZ1A, BIRC6, CCNI, CD81, CD86, CFP, CHD6, CNTRL, DIAPH1, DMXL2, ENO1, ENTPD1, EXOC4, FMC1-LUC7L2, FNDC3B, FOXO1, GABARAP, GLIPR2, HBEGF, HSPA5, HSPA8, HSPD1, IQGAP1, IRS2, ITM2B, KLF6, LYST, MSR1, MT-ND3, MYH9, MYL6, NFX1, NKTR, NLRP1, NUDT3, NUFIP2, PRRC2C, PSAP, PTP4A1, RAB1A, RAB31, RBM47, RHOG, RNASE6, RPL22, RPL26, RPL3, RPL37, RPL8, RPLP1, RPLP2, RPS11, RPS14, RPS20, RPS23, RPS5, RPS7, S100A4, S100A8, SCAPER, SDCBP, SERPINB1, SLC35A3, SLCO3A1, SMAP2, SMG6, SUCO, TAPBP, TBC1D24, TMC6, TMTC2, TNPO3, TPM4, UBA52, USP8, VIM, VSIR, WNK1, XPO1
Column: mmc5.xlsx-Feuil1-Gene

Genes (57): ACAP3, ACTR2, AKT3, ARHGAP4, ARIH1, ARPC3, BAZ2B, BTG1, CAB39, CCDC91, CLK1, CNTRL, COP1, DDHD1, EEF2, FKBP5, FNDC3B, GTF2B, HPCAL1, HSPA9, ICAM1, IFNGR2, IGF2R, IQGAP1, ITM2B, JMY, KLF7, LYST, MAP3K1, MED13L, MORF4L1, MT-ND3, MT-ND5, NLRP1, NUFIP2, PIK3R5, PLD5, RIPK2, RPL22, RPS11, RPS20, SCAPER, SLC2A6, SLC38A1, SLCO3A1, SRSF11, SUCO, TMC6, TMEM135, TNIK, UBE2H, USP34, USP8, VSIR, XPO6, ZEB2, ZNF326
Column: mmc6.xlsx-Feuil1-Gene

Genes (276): ABR, ACOX1, ACTR10, ADA2, AHI1, AIM2, ANO10, ANXA1, AOAH, APC, APLP2, ARHGAP31, ARHGEF2, ARHGEF6, ARID1A, ATF1, BDP1, BLM, BUD23, CALU, CAMK2D, CARM1, CCND1, CCNG2, CD1B, CD52, CD81, CD84, CDH20, CDKN1A, CFL2, CFLAR, CHST11, CLEC9A, CLN3, CLNK, CLOCK, CMIP, CPVL, CSF2RB, CTBS, CTDSP2, CYSLTR1, DBN1, DCTN3, DDT, DNASE1L3, DNM2, DPH1, DPH2, DUSP18, EHBP1, EHD1, EIF3I, EIF4E2, ELF1, EML4, EPB41L2, EPS8, ERCC6L2, ERO1B, FAM120A, FAM133B, FBXO42, FCER1A, FCN2, FKBP3, FLT3, FNDC3A, FUCA1, FXYD5, GABRG3, GALNT3, GGNBP2, GINM1, GK5, GLCCI1, GPBP1, GPCPD1, GPHN, GPR157, GSAP, GTF2H1, H3-5, HACD4, HADHA, HBEGF, HCK, HDAC9, HECTD1, HELZ, HERC3, HERPUD2, HSPA5, ID2, IDH3G, IDO2, IFI30, IRF2, ISM1, ITGAL, ITGB2, KANSL1, KCNQ1, KDM4C, KIF14, KLF4, KRR1, KTN1, LAMTOR1, LAMTOR2, LARS1, LZIC, MACROH2A1, MAML3, MAP2K5, MAP4K1, MAPK14, MATR3, MCRS1, MED23, MED8, MEF2C, MFN1, MGLL, MIDEAS, MIER1, MLEC, MMP25, MPDU1, MRPS6, MRTFA, MSL1, MT-ND3, MTA2, MTMR3, MTPN, NAB1, NAP1L4, NARS2, NCAM1, NDEL1, NDFIP1, NDRG1, NDUFB4, NFAT5, NFIL3, NFKB1, NHSL2, NME2, NMI, NMU, NOA1, NPTN, NR4A1, NR4A2, NSFL1C, NUMB, OGFRL1, OST4, OXCT1, PAK3, PAQR8, PCCA, PDCD7, PECAM1, PHF20, PHIP, PIP4K2A, PISD, PITRM1, PLAC8, PLEKHO1, PLPP1, PMAIP1, PNN, PRCC, PSMA5, PTPN2, PTPRE, PZP, QTMAN, RAB30, RAB7B, RABGAP1, RALA, RALGAPB, RBM14, RBM8A, RC3H1, RELB, RELL1, RFC1, RFTN1, RGS1, RGS10, RGS2, RHOB, RNASEH2B, RNF139, RPS6KA1, RSL1D1, RSRC1, S100A4, SAFB, SAP30BP, SASH3, SERPINB9, SETD2, SHOC2, SLAMF7, SLAMF8, SLC20A1, SLC30A7, SLC31A2, SLC39A1, SLC46A3, SMAP2, SMARCC2, SRSF9, ST6GAL1, STIM2, TAPBP, TBC1D8, TENT4A, TGS1, TIMP1, TM9SF3, TMEM14A, TMEM201, TMEM219, TMEM258, TMEM43, TMTC2, TNFAIP3, TNIP2, TOB2, TRABD, TRIB1, TSPAN33, TTC3, TUBB6, TYK2, UBAP1, UBAP2, UBE2I, UBE2W, UBN1, UBXN2A, UCP2, UGGT1, UQCRQ, VAV2, VIM, VPS13A, VPS28, VPS35, VSIG8, VTI1A, WDFY4, WDR44, XRN2, YBX3, ZBED1, ZC3HAV1, ZDHHC18, ZFHX3, ZHX2, ZMYM2, ZMYM5, ZNF268, ZNF366, ZNF652, ZNF703, ZNFX1, ZYX
Column: mmc7.xlsx-Feuil1-Gene

Genes (215): ABCD3, ACTR10, AKAP6, AKT2, ANKRD28, ANKZF1, AP1G2, APOOL, ARCN1, ARF5, ARID5B, ATF3, ATP10D, ATP6AP1, ATP7A, ATP8B4, AUTS2, BDP1, BLM, BTBD9, C1QBP, CADM1, CALU, CAMLG, CAND1, CASP1, CASP9, CAT, CCDC7, CCL3, CD52, CD84, CDC123, CDC37, CDC40, CDIN1, CDKN1A, CEP170, CFL2, CHD7, CHST11, CLEC9A, CLNK, CNTRL, COMT, CPSF7, CRTC3, CSTA, CTDSP2, CUX1, DBN1, DDHD1, DDIT3, DDT, DLD, DNASE1L3, DNM2, DNMT1, DPH1, DPH3, DPH6, DPP4, EHD1, ELOVL5, ERCC6L2, EXOSC10, EYA4, FAM120A, FAM133B, FAM135A, FAR1, FBXO10, FBXO42, FCER1A, FLT3, FNDC3A, FOS, FOXO1, GABRG3, GALK2, GGNBP2, GK5, GLCCI1, GNL3, GPAT4, GPR157, GPR39, GTF2B, HDAC3, HSD17B4, ID2, ISCU, ISM1, ITGAL, ITGAX, JOSD1, KAT6B, KCNQ5, KDM2B, KIAA0040, KIF13A, KYNU, LAMTOR2, LEMD3, LTN1, LZIC, M6PR, MAD1L1, MAP2K6, MAP3K20, MAP4K1, MAP4K3, MED25, MED8, METRNL, MGAT1, MS4A6A, MT-ND3, MT-ND5, MTMR1, N4BP2L1, NCALD, NCAM1, NDEL1, NEGR1, NEMF, NF2, NFIL3, NHEJ1, NLRC5, NOD2, NR4A2, NSFL1C, NUMB, OAS2, PAWR, PCM1, PID1, PIK3C3, PIKFYVE, PILRA, PLD5, PLEK, PLIN2, PLPP1, PMAIP1, PRDX5, PSENEN, PTGS2, QARS1, RAB7B, RAF1, RAP1B, RBMX, RELB, RELCH, RFTN1, RGS10, RNF149, RNF2, RRAGA, RUNX2, RUNX3, RWDD1, SCAMP2, SCFD2, SDCBP, SEC23IP, SERP1, SERTAD3, SETDB2, SGPP1, SHTN1, SIGLEC5, SLAMF7, SLC12A9, SLC20A1, SLC25A36, SLC39A7, SLC46A3, SMG6, SNRPD2, SRSF10, SRSF9, STK38, TACC1, TAGAP, TBC1D8, TEX264, TFAM, TLK2, TMEM14A, TRAK1, TRIB1, TRIM72, TSC22D3, TSPAN33, TTC3, UBAP1, UBE2H, UGGT1, VCP, VPS13A, VPS13C, VSIG8, WDFY4, YBX3, YTHDC2, ZDHHC18, ZNF366, ZNF589, ZNF652, ZNF92, ZRANB3, ZUP1
Column: mmc8.xlsx-Feuil1-Gene

Genes (198): ADORA2B, AGO1, AHSA1, AKR7A2, ALDH9A1, ALKBH5, ANAPC5, ANKRD13A, AP2M1, APMAP, APOBEC3D, APP, ARIH2, ARPC2, ATP5F1A, ATP6AP1, CAMKMT, CAP1, CASP12, CCAR1, CCDC186, CCDC50, CCDC69, CD3E, CD46, CDC27, CDC37, CEP83, CEPT1, CFAP97, CIZ1, CLASP1, CMPK1, CNN3, CNTNAP1, CS, CSF2RB, CSNK1D, CTDNEP1, CTNNA1, CWC27, CYB561A3, CYC1, DCN, DDA1, DERL3, EIF2AK4, EIF4G3, EPN1, ERCC6, ERP29, EXOC6, F2RL1, FAM168B, FCRLA, FDX1, FLOT1, GADD45B, GNG2, GNS, GOLM2, GPD2, GTF2E2, GTF2I, GTF3C4, HACE1, HEATR3, HNRNPK, IDE, IDH3A, IGFLR1, IK, INPP5B, JUN, KHDRBS1, KIAA0930, KIF20B, KLRF2, KTN1, LAPTM4A, LAPTM5, LARP7, LCP1, LRIF1, LRP10, M6PR, MAP1LC3B, MBP, MED13, MFF, MGAT5, MILR1, MMP25, MSL2, MT-ATP6, MT-CO1, MT-CO2, MT-CO3, MT-ND2, MT-ND4, MTCH2, NADK, NAF1, NCAPH, NCBP2, NCOA2, NDUFC2, NFATC3, NOA1, NOTCH2, NRDC, NSD1, ORC2, OXR1, P2RY14, PAQR6, PARG, PARVG, PCDHGB5, PCMTD1, PCNP, PDAP1, PHC3, PIAS1, PIGS, PITRM1, PNPLA8, POLD4, POLDIP3, PPM1G, PROS1, PSMD14, PSMD7, PSME1, PTPN2, QTMAN, RAB1B, RAB21, RABL6, RBBP7, RBM33, RBPMS, RER1, RFC1, RGS18, ROCK2, RPN1, RPS15, RSL1D1, RTCA, SAMTOR, SCAMP2, SCCPDH, SDCCAG8, SEC11C, SEC24B, SEC61B, SF3B6, SINHCAF, SLC25A3, SNX25, SPG11, ST8SIA4, STAT2, SUCLG1, TAB2, TAF1, TAF7, TASOR2, TBC1D9B, TENT2, TGFBR1, THBD, TMEM179B, TMEM248, TNIK, TNNI2, TNRC6C, TOPBP1, TRIR, TTC17, TUFM, TXLNG, UBE2E1, UBE4A, UCHL5, UQCRC2, VDAC2, VPS35L, VRK1, VWA3B, WWC2, XRCC6, ZCCHC10, ZMPSTE24, ZNF106, ZNF124, ZNF346
Column: mmc9.xlsx-Feuil1-Gene

Genes (184): ABCC10, ACTN1, ADD1, ADORA2B, AGO1, AHSA1, AIP, AKR7A2, ALKBH5, AP1G2, APMAP, ARPC2, ATP6AP1, BANP, BCL11A, BCL7B, BCLAF1, BLNK, BLOC1S2, BRWD1, BTBD10, CASD1, CASP12, CAT, CCNY, CD3E, CD46, CEP120, CHIC2, CNBP, CNOT10, CNPY3, CNTNAP1, COPG2, CPSF3, CS, CSF2RB, CSRNP1, CTSH, CUL3, CWC27, CYB5B, CYC1, DCAF8, DCN, DCP2, DDA1, DDB1, DDX17, DEDD2, DENND1B, DSCAM, DUSP18, EEA1, EP400, F2RL1, FAM222A, FAM53B, FBXO42, FHIT, FMN1, GAS7, GOLM2, GPR155, GTF3C4, H2AC20, HACE1, HSP90AA1, HSPB1, HSPH1, IFI6, IGFLR1, KCNQ1, KHDRBS1, LAIR1, LANCL2, LAPTM4A, LAPTM5, LEF1, LPAR5, MAN2C1, MAP2K4, METTL21A, MGAT5, MICAL2, MICU1, MSL2, MT-CO1, MT-CO2, MT-CO3, MT-ND2, MT-ND4, MVB12B, NAF1, NAPG, NCAPH, NCOA2, NFAT5, NOTCH2, NUBPL, OSBPL2, OXCT1, OXR1, PAQR6, PARG, PARVG, PATL1, PAX5, PCBP1, PIK3CG, PNMA1, PNPLA8, POFUT1, POLDIP3, PRRC2B, PRXL2A, PSD4, PSEN1, PSMD7, PSME1, PTK2B, PTPN2, RAB8B, RASA3, RBBP7, RBPMS, RIC1, RNF13, RNF130, RRAGA, RRP1B, RTCA, RUBCNL, SAFB, SAMTOR, SCCPDH, SDHA, SEC24A, SEC24B, SIGLEC5, SLBP, SLC25A24, SMU1, SNX6, SPG11, STX18, STX7, SYNE3, TAOK1, TASOR2, TBC1D9B, TIA1, TMEM123, TMOD3, TP53BP2, TRPV2, TUBB2B, TUBB6, TUFM, TXLNG, UBAP1, UBE2E1, UBE2J1, UGCG, UNC50, UQCRC2, USP11, USP33, VWA3B, WDR13, WDR47, WNK1, XPNPEP1, ZBED1, ZBTB2, ZBTB21, ZC3H12A, ZFYVE21, ZMAT2, ZNF106, ZNF124, ZNF346, ZNF609, ZNF789
Column: mmc10.xlsx-Feuil1-Gene

Genes (41): APBB1IP, APOE, ARL6IP5, BABAM2, BRK1, BTF3, CPVL, DAZAP2, EIF4G2, FABP4, GLUL, GPX4, HIPK3, HSPH1, IFI30, IL2RA, ILF3, KPNA3, MGAT5, MS4A6A, MT-ND3, MYL6, NDUFA1, PDIA6, PICALM, PLA2G7, PTTG1IP, RAP1B, RRBP1, SERINC1, SP110, SUCLG2, SYNE1, TRPM7, TUBA1B, UBE2L3, USP36, VMO1, VTI1A, WAC, XYLT1
Column: mmc11.xlsx-Feuil1-Gene

Genes (106): ABCF1, AHNAK, APEX1, ARIH1, ASH1L, ATM, ATP6V1G1, BACH1, BCL2L11, BCLAF1, BMP2K, CACYBP, CAMLG, CBLB, CCSER1, CDYL, CEMIP2, CEP295, CFP, CHD1, CR2, CSNK1G3, CWC27, CXCR5, DDX6, DSTN, EFL1, EPRS1, EPS15, ESF1, FBXO21, FGD6, GAPDH, GEN1, GPATCH8, HERC3, HIP1R, HNRNPA1, HNRNPAB, HS2ST1, HSP90B1, HSPD1, IFNGR1, INTS7, KLF11, KLF3, KMT2C, KRIT1, L3MBTL3, LPXN, LRBA, MAPK6, MSR1, MT-ND3, NAMPT, NCKAP1L, OPA1, OSBPL2, PAX5, PCNP, PELI1, PGRMC2, PIK3C2A, PIK3R6, PIKFYVE, PMAIP1, PPM1L, PPP1R18, PRKCB, PRKDC, PSMF1, PTGER4, RBM18, RBM23, RCOR1, RFX7, RNF138, RO60, RPL15, RTN4, SCAF11, SF1, SLC25A3, SMNDC1, SNAP23, SORL1, SP110, SPCS1, SSR1, STK38, STXBP5, SZRD1, TACC1, TAF5L, TBK1, TLK1, TLK2, TMED5, TRERF1, TRRAP, TSNAX, UBR5, UCP2, WAPL, WDFY1, ZC3HAV1
Column: mmc12.xlsx-Feuil1-Gene

Genes (162): ACSL4, ADA2, AFF1, AGPAT3, APOBEC3A, ARFGAP3, ARHGAP32, ARHGAP5, ARID4A, ATF7IP, ATP2C1, ATP6V0E1, BBX, BLTP1, BSDC1, BTBD9, CCND3, CCNG2, CD163, CD9, CD93, CDC42EP3, CDC5L, CEP135, CEP170, CLIC1, COP1, COX17, CXCR4, DAPK1, DGKD, DLST, DNAJB1, DNAJC1, DNAJC21, DNASE2, DYNC1LI1, DYRK2, EIF4A3, EIF4E3, ENO1, EPS15, ERLEC1, FKBP4, FKBP5, FOXP1, FUBP1, GABRG3, GINM1, GLRX, GMPS, GPRIN3, GSTM5, GUCA1B, GUCY1B1, HADHA, HDAC2, HECA, HIP1, HNRNPF, HOOK3, HSPA9, HSPE1, ID2, IL4R, ITGAM, ITSN2, IWS1, KCNH7, KLF12, KLF3, KLF7, KMO, KMT2C, LGMN, LILRA3, LIMS1, MAF, MAP3K5, MAPK8, MAPKAPK2, MDM2, MID1IP1, MT-ND5, MT1E, MTCH2, MTIF2, MTREX, MTSS1, MTSS2, MYOF, N4BP1, NCOR2, NIPBL, NLRP1, NOP10, NUDT9, ORC6, OSBPL8, P2RY13, PCNA, PDE4B, PHF21A, PIAS1, PIK3R5, PLP2, POLR2E, POU2F2, PPP1R12A, PRDX5, PRKACA, PRKAR1A, PSENEN, PSMG2, PTK2B, PTX3, R3HDM4, RAB11B, RAB2A, RALGPS2, RAMP2, RNASE4, RPL7A, RWDD1, SAMD9, SAMHD1, SEC14L1, SERPINB1, SLC25A13, SLC2A3, SLC43A3, SLC44A2, SLK, SMNDC1, SOCS3, SON, SP140, ST3GAL5, STAU2, STK38L, SUPT6H, TAOK3, TAX1BP1, TBC1D15, TOB2, TOX4, TRIM44, TRIM8, TRPM7, TSC22D1, UBE2I, UBE2S, UBE3A, UBN1, ULK2, UQCRB, VAV3, VDAC1, ZDHHC20, ZFAND5, ZFC3H1, ZSWIM6
Column: mmc13.xlsx-Feuil1-Gene

Paper: PMC12663736
